Paper: PMC4199637
Gene lists read by software from the paper's tables and supplementary files (Rummagene). Names were converted to human gene symbols, whatever the organism studied; row order is not kept.

Column: pone.0109922.s003.docx-0-Unnamed_0
Caption: OPTN was significantly conserved among these different species, similar to the nearest paralogue, IKBKG (**Table S1**)  Protein binding sites of OPTN are conserved across species. The sequences for full-length OPTN or identified protein binding sequences on the OPTN protein were blasted in either mouse or zebrafish protein databases and the likely orthologue was determined. The percent identity between the protein or partial sequences and the corresponding E-value are listed. For comparison, the analysis for the full-length sequence of IKBKG, the nearest paralogue to OPTN, is given.(DOCX)  Click here for additional data file
Genes (8): CYLD, NRL, RAB8A, TBK1, MAP1LC3B, HTT, MYO6, RAB11A
